Gene lists read by software from the paper's tables and supplementary files (Rummagene). Names were converted to human gene symbols, whatever the organism studied; row order is not kept.

Genes (24): ATP10A SNRPN OR4M2 GABRB3 SNURF NPAP1 NIPA2 GOLGA8G CYFIP1 NIPA1 UBE3A MKRN3 OCA2 GABRA5 HERC2 NDN TUBGCP5 TJP1 OR4N4 APBA2 POTEB NSMCE3 GABRG3 GOLGA8F
Column: 1471-2164-13-315-S3.xlsx-chr15-Unnamed_1

Genes (437): SERTAD1 DKKL1 APOC4 SLC8A2 PPP1R14A ZNF576 PRODH2 IRF3 KCNA7 EXOSC5 RASIP1 ZNF383 FAM187B GAPDHS IL4I1 FUT1 DBP PLD3 EML2 FOXA3 ZNF585B ERCC2 GPR4 GRWD1 FXYD3 RRAS FCGBP CGB1 TSLIG3C TRAPPC6A ETV2 SYMPK DMKN SELENOV DLL3 FFAR3 GSK3A SYNGR4 GNG8 GYS1 NOVA2 CAPN12 HIPK4 CCDC9 SULT2B1 NKPD1 MIA TSKS PSG3 ZNF345 SPRED3 ZNF546 C19orf73 LGALS13 ALDH16A1 THAP8 ARHGEF1 SLC6A16 ERCC1 SHKBP1 EID2B APOC2 YIF1B ZNF45 ZNF567 MEGF8 CABP5 ZNF404 HRC XRCC1 LYPD5 SNRPA IFNL1 ZNF780A PNMA8A ZNF285 ZNF233 ZNF420 FXYD1 FXYD5 KLC3 ELSPBP1 CD37 SMG9 ZFP82 AXL ZNF575 CEACAM4 PIH1D1 FFAR1 SULT2A1 FKRP LYPD3 RASGRP4 PSMD8 ZNF428 NOP53 ARHGAP35 SPACA4 LIN37 ECH1 GRAMD1A APLP1 PSG2 MEIS3 KPTN SACK1E ZNF585A COX6B1 CGB2 FCGRT CEACAM20 CATSPERG ZNF569 POU2F2 PPP1R15A IRGQ PSG4 ACTMAP PRKD2 MED25 DHX34 SARS2 LSR DEDD2 ZNF296 PSG7 ZNF540 ZNF607 IFNL3 ZNF566 AP2S1 CIC CEACAM6 POLR1G LIPE PLEKHA4 SELENOW NPHS1 CYP2B6 SAMD4B B9D2 FBXO46 CEACAM8 CEACAM19 FBXO27 IRGC HCST LGALS7B ZNF790 SNRPD2 SYCN RUVBL2 RPS19 FGF21 CALM3 ZFP14 C5AR2 HSPB6 APOE MYPOP CLC ATP4A RTN2 LTBP4 RBM42 BLVRB SAE1 ZNF570 POLR2I TULP2 NAPA SPINT2 BCAM CBLC TMEM145 LGALS4 FTL ZBTB32 NOSIP GRIK5 HAMP CEACAM3 SIX5 ZNF875 CADM4 BAX ATP1A3 ZNF541 TPRX1 PHLDB3 PGLYRP1 GGN CA11 IGFL4 PPFIA3 CCDC97 PSMC4 ZNF224 TMEM143 RABAC1 ZNF565 PSG6 BCL3 IGFL3 ACP7 CYP2S1 LRFN3 STRN4 MRPS12 PSG11 ZNF155 IFNL2 PSG1 ACTN4 NFKBID RAB4B LRFN1 HNRNPL U2AF1L4 FLT3LG PLEKHG2 IGFL1 EXOC3L2 KCNJ14 ZFP30 NUMBL COX7A1 CGB8 BCAT2 PAK4 ZNF222 PRR19 CNFN ZNF260 TGFB1 SPTBN4 ZNF112 LYPD4 RPL18 NPAS1 ZNF180 ZNF571 BCL2L12 ZNF221 ZNF229 EGLN2 DMAC2 PTGIR WDR62 LGI4 CKM ERF RPS16 KDELR1 HAUS5 FBL PTOV1 LMTK3 LIN7B SYNE4 RPS11 MAP4K1 CYTH2 CEACAM16 RCN3 PLA2G4C HIF3A SERTAD3 TEX101 SLC1A5 CPT1C IGFL2 LGALS14 BCKDHA ZNF283 OPA3 NANOS2 B3GNT8 SIPA1L3 ZNF568 PRRG2 RELB CEACAM5 CAPNS1 SCN1B MARK4 ZNF527 ZNF284 GIPR SLC17A7 ZFP36 RSPH6A CYP2A7 TMEM147 SUPT5H IGFLR1 ITPKC CXCL17 KIRREL2 IZUMO1 FXYD7 CYP2F1 RINL ETHE1 UPK1A CLPTM1 PSG8 SIRT2 CYP2A13 ZNF146 CYP2A6 GMFG NUCB1 NTF4 ZNF780B FUT2 PRR12 PSG5 AP2A1 CEACAM1 ZNF529 ZNF234 VASP EMP3 ZNF230 PSENEN PVR ZSWIM9 BLOC1S3 MAG PAF1 TBCB PNMA8B ZNF235 BBC3 EIF3K MED29 QPCTL GEMIN7 HSD17B14 ZNF829 CEACAM21 TEAD2 ZNF574 CD79A TMEM91 COQ8B LHB GRIN2D C19orf33 CCNP CEACAM7 CGB7 PAFAH1B3 CLASRP ZNF227 PPP5C TRPM4 CD22 CGB5 RYR1 TIMM50 EHD2 ZNF382 CARD8 TOMM40 TMEM160 AKT1S1 ZC3H4 ZNF526 ZNF114 SCAF1 LIG1 FBXO17 ERICH4 FUZ PPP1R37 MAP3K10 C5AR1 CCDC61 CLIP3 HNRNPUL1 RPL13A DACT3 DHDH PROSER3 HPN ZNF225 TYROBP CCDC8 TBC1D17 NFKBIB KCNN4 TTC9B NECTIN2 BSPH1 PLAUR PRMT1 DMWD DMRTC2 USF2 AKT2 BICRA ZNF793 FOSB DYRK1B KCNK6 CRX SPHK2 NCCRP1 ZNF223 ZNF226 NTN5 KRTDAP DPF1 LGALS7 PTH2 PPP1R13L SBSN KASH5 LEUTX ARHGAP33 ZNF573 C19orf47 FFAR2 PNKP DMPK PSG9 ZNF461 CD177 ALKBH6 IRF2BP1 WDR87 ODAD1 APOC1 EID2
Column: 1471-2164-13-315-S3.xlsx-chr19-Unnamed_1

Genes (111): KCNE1 RIPPLY3 PDXK NRIP1 CBR1 SH3BGR TMPRSS3 CHODL ADAMTS1 CCT8 GATD3 FAM3B SOD1 PAXBP1 ZBTB21 CRYZL1 SYNJ1 CLDN14 CXADR TFF1 TFF2 RBM11 TMPRSS15 LRRC3 TFF3 SLC37A1 LIPI PWP2 TRAPPC10 CBS CYYR1 MRPS6 OLIG1 TCP10L CHAF1B CLDN17 EVA1C PSMG1 MRPL39 LTN1 CRYAA DONSON ADAMTS5 GART CSTB DNMT3L RUNX1 UMODL1 USP25 PIGP GRIK1 CLDN8 BACE2 GET1 SIM2 C21orf91 GABPA RCAN1 BTG3 TMPRSS2 BRWD1 VPS26C RSPH1 URB1 HSF2BP USP16 IGSF5 PDE9A APP RRP1B ERG PKNOX1 DSCAM ITSN1 HSPA13 HLCS KCNE2 BACH1 TRPM2 NCAM2 SIK1 CFAP410 RWDD2B JAM2 TTC3 ATP5PF TSPEAR AIRE PRDM15 HUNK RIPK4 EPCIP AGPAT3 B3GALT5 ATP5PO HEMK2 ETS2 SLC5A3 DYRK1A SON TIAM1 KCNJ15 MAP3K7CL CLIC6 SCAF4 DOP1B CBR3 OLIG2 KCNJ6 SAMSN1 SETD4
Column: 1471-2164-13-315-S3.xlsx-chr21-Unnamed_1

Genes (783): TCEANC PDZD11 KLF8 SMPX PSMD10 CT55 CDK16 ASB12 IGSF1 ZFP92 ZNF630 GAGE12J UBA1 F8A2 TSPAN7 F9 ARSF CCDC22 EDA2R GPC3 GPR119 KIF4A CHRDL1 PRPS2 ATRX DACH2 GPRASP1 CYLC1 XPNPEP2 NXT2 RTL8A MAGEB16 SOX3 PCDH19 TMEM31 FGD1 ASMT TREX2 SPANXN5 GDPD2 PIN4 GABRA3 APEX2 TGIF2LX SLC9A6 CT47A10 PRR32 GAGE2E ACOT9 OTUD5 GRPR EFNB1 MAGEB10 SMARCA1 GPR50 SSR4 OR13H1 SLITRK4 MED12 ASB11 KLHL34 DCAF12L2 PBDC1 HMGB3 IL13RA1 TCEAL7 SH3BGRL GPR82 CXorf49 IRAK1 SLC35A2 DNAAF6 ZNF182 ATP11C ZFX GPR34 UBQLN2 IGBP1 ATG4A LDOC1 RAB9B BRCC3 AIFM1 NR0B1 SSX2B H2AP STEEP1 ELK1 GPRASP2 SLC10A3 SPANXC GPR173 TMSB4X VCX2 ZCCHC12 GLA CT47A2 RADX NONO IDH3G IL2RG SPANXD CXorf65 H2AB1 NEXMIF FANCB VCF2 APOO ARX CRLF2 MCF2 FAM9C NXF3 TFE3 CSAG1 DYNLT3 AR CYBB TMSB15A RNF128 FAM156B PAGE2B CLCN5 PASD1 CPXCR1 SYAP1 BGN GAGE12E MAP7D2 BRS3 VMA21 AWAT2 SH3KBP1 GAGE12D DKC1 RIPPLY1 NLGN4X XIAP ARAF SPANXN4 P2RY10 ARHGAP6 MAGED4 GPR143 RPS6KA3 ARMCX1 OTUD6A NKAP SPIN4 STK26 ZXDB IRS4 TAB3 CUL4B GDI1 NOX1 FAM47B PAGE1 MORF4L2 LANCL3 GJB1 ZNF711 TCEAL4 AKAP4 ZNF449 SCML2 UPRT EOLA2 USP51 ARSH UTP14A XAGE1B EMD XKRX SLC25A53 AP1S2 CHM SLC7A3 DUSP21 TAF1 H2AB2 THOC2 TSPYL2 PHKA1 KIAA1210 MSL3 ZBED1 FMR1NB TSC22D3 FGF16 EIF1AX F8A3 TCEAL3 FAM133A CT47A7 SOWAHD DDX53 EFHC2 MAGEB4 ARHGAP4 PFKFB1 SASH3 RBMX IQSEC2 BMP15 RTL3 ESX1 EIF2S3 SHROOM2 CT45A1 ARR3 MAGEB5 GPR174 ZNF674 SAGE1 AKAP17A GLOD5 SERPINA7 TRAPPC2 MAGEB18 COL4A6 POU3F4 PLCXD1 RAI2 CT45A6 ADGRG4 F8A1 TCEAL9 ALG13 MAGEB17 STS RAB39B PNMA3 YIPF6 RPL36A CXCR3 GLUD2 PCSK1N CSTF2 MAGEE2 PRICKLE3 SLC9A7 SPIN2B KDM5C PUDP MTMR1 ATP7A SYTL4 DDX3X SLC25A5 GATA1 NXF2 MAGEA4 MTCP1 HUWE1 SCML1 ERAS EGFL6 TBC1D25 GUCY2F PPP2R3B CMC4 SSX5 RTL5 PHF8 MAGEB6 PTCHD1 LAMP2 ARMCX2 STARD8 RRAGB KCNE5 HSFX1 DCX SUPT20HL2 TEX13A VGLL1 SNX12 BEX2 ABCB7 IL1RAPL1 WWC3 SSX1 UPF3B SMS RBBP7 OTC DGKK PABIR3 TCEAL6 GAGE2C RAB41 NXF2B GPRASP3 HSD17B10 INTS6L FAM199X SPANXN3 TCEAL2 CLCN4 GTPBP6 CD99 CXorf49B CA5B REPS2 ARSL CDX4 IL9R GEMIN8 KLHL13 LAS1L OPHN1 PDHA1 HMGN5 SPANXN2 POF1B SLC25A14 EOLA1 PAGE4 USP26 SH2D1A MXRA5 NUDT11 XG ADGRG2 PHEX ZNF41 MAGEA6 FAM47C MECP2 PAK3 DMRTC1B MID2 OPN1LW UBE2A CXorf66 EBP RPGR WDR13 SLC25A43 NSDHL RAB9A HCFC1 RAB40A PLP2 DIPK2B MAGEA10 SPIN3 RTL8B LONRF3 CSAG3 GAGE13 SAT1 WDR45 RAP2C ABCD1 SLC25A6 ATP1B4 IKBKG CXorf58 VSIG1 DNASE1L1 AFF2 MAGEA8 MAP7D3 CLTRN PRRG3 DRP2 DLG3 PCDH11X TBL1X DIAPH2 NYX COL4A5 PNCK TRMT2B CT47A6 PGK1 ERCC6L RBM41 TFDP3 SLC16A2 CNKSR2 TMSB15B MOSPD1 HSFX2 ELF4 G6PD BCOR OGT SEPTIN6 PWWP3B PHF6 NAA10 AMELX ZXDA L1CAM CT47A11 PRRG1 ATP2B3 RLIM GPC4 BCAP31 FHL1 TLR7 TASL MAGEA12 ALAS2 PRPS1 ZDHHC15 TMEM47 STAG2 HDAC8 SMC1A LPAR4 VCX3A MPP1 DCAF8L1 CFAP47 RENBP HPRT1 SRPX2 PDZD4 HNRNPH2 VEGFD MAMLD1 GK CT47A5 CBLL2 DCAF12L1 SPANXA1 CT47B1 CT47A9 RBMXL3 TNMD MED14 RTL9 KLHL15 GAGE12I APOOL CT47A8 RBM10 GRIA3 RIBC1 LAGE3 RTL4 TMEM185A SSX2 PIGA AMOT FAM3A CT47A1 CSF2RA OFD1 CTAG2 TMEM164 MAGEA3 FRMPD3 AMMECR1 ATXN3L TAF7L MOSPD2 MAGEC1 TMEM255A GLRA2 C1GALT1C1 CSAG2 BMX CD40LG FLNA USP9X TIMM17B CETN2 MAP3K15 PJA1 CDKL5 PHKA2 HS6ST2 VBP1 PGRMC1 PGAM4 TSR2 FRMPD4 ZNF81 PRAF2 CLDN2 ZNF275 ARL13A TBC1D8B NDUFA1 EDA NUDT10 GNL3L RPA4 GABRQ BEX5 HDX UBL4A DMRTC1 ZRSR2 MMGT1 TMEM187 FRMD7 ATP6AP1 OPN1MW VCX PLS3 SRPX MBTPS2 TENT5D BTK GPR101 ARHGEF9 RHOXF1 FOXO4 CTPS2 CACNA1F MAGEB3 SPANXN1 PNPLA4 ZC3H12B ARSD S100G FMR1 CHST7 XAGE5 NRK SYTL5 IL13RA2 MAGED1 DMD FTSJ1 ZMYM3 ARMCX3 UXT RPL10 PABPC1L2A HCCS HAUS7 MAGEB1 NDP FAM120C ACTRT1 MTM1 ZMAT1 GSPT2 ATP6AP2 VCX3B CFP RAB33A SSX7 MAGIX TKTL1 CT47A3 ZNF157 KCND1 TCEAL5 USP11 MID1 LRCH2 BEX3 TSPAN6 GABRE VAMP7 CXorf38 CYSLTR1 MAGEH1 NDUFB11 RGN TEX28 SPIN2A RHOXF2B AVPR2 TBX22 FUNDC2 PAGE3 CHIC1 CTAG1A MAGEB2 FATE1 NLGN3 GPM6B GYG2 ZDHHC9 DCAF8L2 MAGEA11 BEND2 MAGED2 ANOS1 DGAT2L6 PLP1 MSN SRPK3 TRPC5 FTHL17 GCNA ZNF75D RNF113A RPS4X POLA1 RBM3 PLXNB3 GAGE12H PABIR2 FAM9A LUZP4 RBMX2 GRIPAP1 CLIC2 SSX4B CCNB3 ITM2A IL1RAPL2 ZCCHC18 CCNQ CASK SYP PNMA5 UBE2NL MAGEA9 ZBTB33 CCDC120 GAGE12G AGTR2 YY2 ENOX2 NKRF GAGE8 WDR44 SPRY3 GAGE1 BCORL1 FAM47A IL3RA ACE2 CT83 AMER1 CTAG1B FAM9B TXLNG ITIH6 CD99L2 AWAT1 SLC38A5 TLR8 NAP1L2 PPEF1 HEPH RHOXF2 ASB9 KDM6A MTMR8 JADE3 CT47A4 TIMM8A TENM1 TEX11 GAGE2B H2BW2 MAGEA2B CT45A3 ITGB1BP2 OPN1MW2 APLN TCEAL8 FAM156A MAGEA2 GAGE12F DHRSX ARMCX5 H2AB3 SPACA5 MAOB F8 MBNL3 MAGEC2 BEX1 P2RY8 PRKX RAB40AL PLXNA3 ARMCX6 PRDX4 ARHGEF6 BCLAF3 CITED1 MID1IP1 BRWD3 PPP1R3F SPANXB1 FUNDC1 MAGED4B CT45A2 PIR SSX3 TEX13B ZC4H2 PAGE5 PAGE2 SLC6A8 FOXP3 PNMA6A ZIC3 MAGEA1 CENPI MAGEE1 TCEAL1 HTATSF1 GPKOW CXorf51A RPL39 PCYT1B SPANXA2 H2BW1 PABPC5 GAGE2D HTR2C GAB3 PLAC1 XAGE1A FAAH2 XK ZNF280C SLC6A14 GAGE12B FGF13 ASMTL NAP1L3 BEX4 PORCN KRABD4 IDS GAGE10 DOCK11 GAGE2A MAOA TMEM35A ZNF185 MAGT1 XAGE2 NUP62CL FAM50A SATL1 RP2 SUV39H1 SSX4 XAGE3 PABPC1L2B TMLHE KLHL4 AKAP14 COX7B LHFPL1 TIMP1 P2RY4 SHROOM4 CAPN6 RPS6KA6 OCRL ACSL4 ZCCHC13 RTL8C SPACA5B SLITRK2 USP27X WAS MCTS1 RS1 DUSP9 PQBP1 MAGEC3 TRO VSIG4 NHSL2 CNGA2 HDAC6 SYN1 NHS GAGE12C PDK3 WNK3 EZHIP MORC4
Column: 1471-2164-13-315-S1.xlsx-ncbimapBuild_36_3_X_genes_0K-Unnamed_1; 1471-2164-13-315-S1.xlsx-Table_S1-Unnamed_1
Caption: (97%) of these X orthologs were found on chromosomes 2 and 8 (Additional file **1**)  Additional file 1Human X-borne genes and their X. tropicalis orthologs. Table lists genes from Homo sapiens Genome Build 37.1 [36] and their X. tropicalis orthologs obtained from Ensembl [37] and Xenbase [38] databases. Human tandemly-arrayed genes are highlighted in yellow, X. tropicalis orthologs on chromosome 2 are highlighted in blue, X. tropicalis orthologs on chromosome 8 are highlighted in green, X. tropicalis orthologs in other chromosomes are highlighted in red, and the border gene between XCR and XAR is highlighted in grey  Click here for file

Genes (656): NDP NALF2 PRRG3 ZCCHC12 NHS GYG2 CFAP47 SLC25A5 SPANXD RBM41 RBMX2 TCEAL7 FAM47C GPR50 TENT5D CXorf38 PABIR2 ASB9 WNK3 HDAC8 ZC4H2 MAGEA4 RAB33A ARL13A CT47A10 IL1RAPL2 MSL3 AMMECR1 BMP15 NAA10 PHKA1 ZNF182 CT47A3 SLC35A2 DIPK2B MPP1 TEX11 EMD TIMM8A BRCC3 GTPBP6 NSDHL SRPX2 SPANXN4 ITGB1BP2 GPR82 KCNE5 MAP7D3 MAGEE2 CLIC2 IRAK1 ADGRG4 CTPS2 PCDH11X SPIN2A HCCS RADX TMSB15A TAF1 NUDT10 CT47A9 SLC9A6 PIM2 BTK XAGE2 BEX2 CA5B YIPF6 TMLHE HS6ST2 TAB3 WDR44 GABRA3 AMELX SPANXN5 MCF2 UBL4A STAG2 HPRT1 ARHGEF6 CT55 JADE3 NOX1 BCOR SCML2 TENM1 H2BW2 VCX2 STARD8 ZMYM3 OPN1LW EIF1AX FOXO4 ACTRT1 CLTRN TASL TMEM47 RENBP HTATSF1 CT47A7 RIBC1 TBC1D8B ARX ATP1B4 IL2RG CYLC1 EGFL6 CHST7 TFE3 DCAF8L1 SPANXC NKAP TSC22D3 BRWD3 SPANXN3 DGAT2L6 GLUD2 SYTL5 CUL4B SPANXB1 ZNF81 ZNF711 RNF128 LPAR4 CLCN5 GPKOW PIN4 MED14 VBP1 VGLL1 MAGEB17 SLITRK4 ENOX2 PHF6 CNKSR2 MAGEB5 PLP1 ATP6AP2 DUSP9 CDKL5 ARMCX3 ALAS2 ARHGAP4 CBLL2 NONO MAGEA10 ZNF280C ERCC6L VSIG1 RTL4 PRPS2 YY2 EFHC2 SATL1 HTR2C ASB11 MAOB PAGE2B PGRMC1 ATRX KLHL15 FUNDC1 FRMD7 MECP2 RNF113A APEX2 LAMP2 MBNL3 TBX22 AP1S2 ZBTB33 HDAC6 FAM47A MAGEA6 AVPR2 RHOXF2 ZNF185 TMSB4X FGF13 ARMCX1 ZFX KLHL13 ATP11C CNGA2 FOXP3 FAM9C PPP2R3B ESX1 PDZD4 RRAGB MAGEB16 PAGE5 SMC1A REPS2 PJA1 MAGEC3 MORC4 GRIPAP1 ALG13 PABPC5 DYNLT3 RBBP7 XK EDA2R KRABD4 CFP XPNPEP2 MAGEA8 PNCK SLC7A3 PDK3 CAPN6 FHL1 CTAG1B PGAM4 GPRASP2 SRPX PAGE4 EDA ERAS MAGEA1 SPRY3 RPA4 DDX3X STS ATP6AP1 GPR119 GK TSPAN6 COX7B OFD1 CCNB3 HDX RHOXF2B NYX CT47B1 FMR1NB GCNA GAGE10 MID2 TCEAL2 ANOS1 L1CAM EZHIP KCND1 AKAP4 AGTR2 SOX3 TNMD PAGE2 DKC1 PAK3 TIMP1 CRLF2 CT45A5 CT47A1 TCEAL5 FMR1 TXLNG H2AP TREX2 VCX3B ZNF630 POF1B TMEM255A USP26 SOWAHD EBP ATP2B3 DUSP21 ARHGEF9 ARR3 MAGEA11 SLC9A7 RPL10 GPC4 PRDX4 PWWP3B ZNF449 CITED1 OCRL FAM199X GABRE F9 FTSJ1 ZCCHC13 NUDT11 SPACA5 RPL36A ZNF275 MBTPS2 STEEP1 MOSPD1 PIR GDPD2 CXorf58 RPL39 TRAPPC2 SH2D1A GJB1 TMEM164 LANCL3 PLCXD1 VCX3A NLGN4X PORCN FATE1 SSX7 APLN XAGE3 CASK NHSL2 ITIH6 PCDH19 PHF8 OR13H1 TSR2 TSPYL2 ASMT HNRNPH2 S100G PAGE3 NAP1L3 FGD1 NKRF GNL3L GLRA2 TCEAL1 TCEAL3 MAGEA12 SASH3 MAGEB1 NR0B1 RGN CSAG1 EFNB1 PIGA DRP2 EOLA2 ITM2A RBMX LRCH2 P2RY10 VMA21 ASMTL OTUD5 UPRT KLHL4 P2RY8 TAFAZZIN SMPX MTMR8 ACSL4 RLIM CHIC1 OPHN1 SH3KBP1 GAGE12J UBQLN2 PGK1 DOCK11 ATP7A C1GALT1C1 SYN1 SYTL4 PCYT1B HMGN5 RBMXL3 MAGEA9 BMX CT83 VEGFD PABIR3 TCEAL8 CT47A8 POU3F4 BCLAF3 ZBED1 WDR13 RPS4X PPP1R3F PDZD11 G6PD FAM133A PCSK1N ZDHHC15 HMGB3 PRKX MAGEB6 GSPT2 RPS6KA3 DNAAF6 IL13RA1 RPS6KA6 AKAP14 MCTS1 PAGE1 ACOT9 TMEM187 RTL3 RAB9A GPR101 FTHL17 BRS3 TIMM17B SYAP1 GLA PLS3 FAM3A VAMP7 SPANXA2 PASD1 LAS1L CT47A5 PSMD10 ATXN3L LHFPL1 CYSLTR1 IL9R ARMCX5 CDX4 MID1IP1 IDS ZRSR2 CYBB MAGEA3 PTCHD1 DMD KLHL34 DCAF12L1 HSD17B10 TKTL1 PQBP1 MAGT1 SYP ZIC3 MAP3K15 OGT PNMA3 SAT1 NEXMIF SSX1 ZMAT1 LDOC1 IDH3G PHEX XAGE5 WDR45 SNX12 FAM120C TBC1D25 XKRX MAGED2 PLXNB3 CCDC22 TRPC5 IRS4 UBE2A AIFM1 SPANXA1 SLC10A3 APOOL MAGEB4 IGBP1 TCEANC ARMCX6 TGIF2LX SRPK3 COL4A5 BGN KDM5C GRIA3 USP11 RBM10 SEPTIN6 CCDC120 XIAP TMEM35A HCFC1 PRICKLE3 CD99L2 CDK16 ACE2 WWC3 SSX3 TSPAN7 NAP1L2 CETN2 LONRF3 ARSF HUWE1 ARMCX2 DHRSX ZNF157 AMOT SUV39H1 MORF4L2 MAGEB2 CT47A11 BEX4 SH3BGRL GLOD5 GPRASP1 GPM6B LUZP4 P2RY4 CACNA1F SHROOM2 RAB39B GPR34 UTP14A MAGEE1 ABCD1 KDM6A AWAT1 DLG3 SLC16A2 TMEM31 TFDP3 CD40LG EIF2S3 ARSL ELK1 ASB12 SAGE1 SPANXN1 RAP2C AR NDUFB11 ATG4A CSTF2 GATA1 MTM1 ZDHHC9 BCORL1 DCAF12L2 ARSH MID1 GUCY2F DIAPH2 NXF3 SSR4 NDUFA1 SMS SLC6A8 IQSEC2 CXorf66 NUP62CL FAAH2 DACH2 MMGT1 ZXDA HEPH SMARCA1 PNMA5 STK26 CT47A6 POLA1 CHM AKAP17A RP2 CLDN2 CT47A4 KLF8 H2BW1 SERPINA7 CTAG2 SLITRK2 VSIG4 GDI1 MSN MAGEB3 PLP2 DDX53 MAGEH1 ARHGAP6 FGF16 NXT2 GAB3 GPC3 FRMPD4 ELF4 CHRDL1 SCML1 CPXCR1 THOC2 PBDC1 GRPR FLNA IL13RA2 MAGED4B MAGEB10 ARHGAP36 RBM3 ARAF GPR173 FRMPD3 INTS6L OPN1MW2 MED12 ZC3H12B IGSF1 RAI2 KIF4A RPGR ZNF41 ABCB7 BEX5 FAM47B PRRG1 PFKFB1 MAGEC1 RAB41 UXT SLC38A5 AFF2 DNASE1L1 F8 RHOXF1 MAGEC2 USP9X SLC25A14 UPF3B TEX13B COL4A6 PRR32 DCX ARSD TRMT2B WAS MAGED4 RTL8A HAUS7 AMER1 ZNF75D CXCR3 OTC NLGN3 SPIN3 SSX5 MAGEB18 BEND2 APOO TAF7L FAM50A PLXNA3 MAGED1 DMRTC1B RAB9B LAGE3 PABPC1L2B SLC25A43 BCAP31 CENPI MTMR1 AWAT2
Column: 1471-2164-13-315-S1.xlsx-ncbimapBuild_36_3_X_genes_0K-Unnamed_4

Paper: PMC3472169 (part 2 of 2)
